Paper: PMC9712105
Source: Rummagene, which extracts columns of genes from supplementary tables. Genes are given as human symbols even where the study used another organism, and not in the table's order.

Column: 41375_2022_1726_MOESM2_ESM.xlsx-S5_variants_ALL_50-Unnamed_2
Caption: PDX models were used which were derived from pediatric ALL patients (details in Table S**1**)  Supplemental Tables
Genes (20): PLK2, MAPK1, CBL, XIAP, DGCR8, TP53, ENO1, OR8U1, GID4, CREBBP, PIK3R2, MLLT3, VEGFA, PTPRD, ADAMTS2, FGF8, RPL22, JAK2, CDK6, BCR

Column: 41375_2022_1726_MOESM2_ESM.xlsx-S6_transcripts_1p36_SRO_genes-Supplemental_Table_S6_Comparison_1p_deleted_versus_non-deleted_samples_genes_located_on_1p36
Caption: PDX models were used which were derived from pediatric ALL patients (details in Table S**1**)  Supplemental Tables
Genes (122): LZIC, CLSTN1, THAP3, NECAP2, PHF13, PEX14, AGRN, MFAP2, B3GALT6, CDK11B, AGMAT, NMNAT1, FAAP20, TNFRSF25, SDF4, KCNAB2, PLEKHM2, TNFRSF1B, HES2, FBXO42, ZBTB17, PUSL1, SDHB, UBIAD1, KIAA2013, H6PD, SLC25A34, CROCC, SZRD1, CASP9, ENO1, INTS11, GNB1, MFN2, CCNL2, CDK11A, RER1, NOC2L, SLC35E2B, ICMT, DISP3, MXRA8, MIB2, MTOR, PLOD1, ATAD3A, ATP13A2, SSU72, ACOT7, MRPL20, FBXO6, LRRC47, MAD2L2, ACAP3, DFFA, GPR153, CAMTA1, HNRNPCL1, SCNN1D, SPSB1, EFHD2, MTHFR, CEP104, KLHL17, RPL22, TARDBP, ARHGEF19, SRM, DNAJC16, MIIP, PARK7, KLHL21, SKI, CPTP, CASZ1, UBE2J2, DHRS3, AURKAIP1, SPEN, DVL1, ZBTB48, TNFRSF9, PRDM2, CTNNBIP1, PANK4, SLC2A5, CLCN6, MEGF6, ATAD3C, DFFB, TPRG1L, TMEM201, ATAD3B, DDI2, ISG15, DRAXIN, UQCRHL, VPS13D, AGTRAP, FBXO44, SLC25A33, CPLANE2, PGD, TNFRSF8, KIF1B, RERE, MORN1, CENPS-CORT, C1orf174, NBPF1, WRAP73, VAMP3, NOL9, PIK3CD, EXOSC10, NADK, MMP23B, UBE4B, NPHP4, TNFRSF14, DNAJC11, C1orf159

Column: 41375_2022_1726_MOESM2_ESM.xlsx-S6_transcripts_1p36_SRO_genes-Unnamed_1
Caption: PDX models were used which were derived from pediatric ALL patients (details in Table S**1**)  Supplemental Tables
Genes (120): CENPS-CORT, ATAD3A, VPS13D, RER1, NBPF1, CDK11B, MRPL20, PHF13, RPL22, FBXO6, CPTP, ZBTB17, MTOR, PIK3CD, KIAA2013, DNAJC16, MORN1, UBIAD1, MMP23B, B3GALT6, UBE2J2, ENO1, PRDM2, SDHB, SLC2A5, ACAP3, LZIC, SDF4, TNFRSF9, DFFB, TPRG1L, NOC2L, SPSB1, NECAP2, UQCRHL, DRAXIN, CASP9, AGTRAP, MXRA8, ZBTB48, GPR153, CCNL2, TMEM201, SPEN, AGRN, TARDBP, HES2, LRRC47, SLC25A34, H6PD, KLHL17, CROCC, NADK, KCNAB2, TNFRSF14, PEX14, INTS11, ATAD3B, TNFRSF1B, DDI2, EFHD2, PLEKHM2, UBE4B, CTNNBIP1, SKI, ARHGEF19, AGMAT, MEGF6, PUSL1, HNRNPCL1, GNB1, MIIP, RERE, CLCN6, CAMTA1, DHRS3, CLSTN1, NPHP4, MIB2, PANK4, DISP3, SLC35E2B, PARK7, VAMP3, MAD2L2, NMNAT1, FAAP20, SCNN1D, ICMT, MTHFR, WRAP73, FBXO42, THAP3, CEP104, KLHL21, ATP13A2, MFN2, PGD, DNAJC11, CPLANE2, SSU72, SZRD1, TNFRSF25, NOL9, SRM, ISG15, FBXO44, DFFA, MFAP2, DVL1, PLOD1, CDK11A, ATAD3C, KIF1B, CASZ1, SLC25A33, EXOSC10, TNFRSF8, AURKAIP1, ACOT7

Column: 41375_2022_1726_MOESM2_ESM.xlsx-S7_transcripts_up_in_resistant-Unnamed_1
Caption: PDX models were used which were derived from pediatric ALL patients (details in Table S**1**)  Supplemental Tables
Genes (222): ARL1, APC, DPEP1, FSCN1, ZNF260, ZDHHC2, SFXN5, NDC1, ERGIC2, PXDN, UBE2E2, SYNE2, YTHDF1, RNF38, ZBED3, TTK, GNAI3, COL5A1, SORBS1, GPR160, FBXO34, FXYD6-FXYD2, APBB2, PRRT3, PRKRA, MSANTD3, MARCHF8, CHRFAM7A, KLHL23, ZNF467, LIN9, ELP3, ST3GAL6, MBIP, B3GLCT, PRCD, NUP43, F11R, DYSF, MDM2, ATF6, PIK3C2A, LAX1, SLC35E3, C1QTNF4, C9, CD164, RFX8, TMX4, SMIM24, ASPM, RGP1, RALGPS2, COL23A1, FUT7, FNDC3B, NPIPB12, HHAT, PALM, WARS2, CSF3R, PRAM1, CBR4, INAFM2, ZNF793, CCNB1, TMEM92, LAPTM4A, TSPAN5, LARGE2, AIG1, TPO, BRIP1, TBX21, RASGEF1A, LIG4, H6PD, ZNF395, ZNF45, GSE1, SPINT1, PDCD6IP, SLC25A43, JKAMP, SLC15A4, TNFRSF1A, PDE8B, LRRC37A, KCNE3, THAP2, MYLK, DUSP14, KLHL12, RUFY2, CPT1A, SCCPDH, OLFML2A, WFS1, MPST, RUMY3, RCAN1, GYPC, MDK, GGH, RAP1GAP2, ZCCHC7, NRP1, CREB3L4, DERA, MPO, MME, CREG2, EFNA1, FGF16, BCL9, PLCH1, ANKRD28, GSKIP, BLNK, GBP4, CTHRC1, EVI2B, NGLY1, DSTN, TXLNG, BCL6B, UBXN7, PPIP5K2, SCN1B, ALKBH3, BICD1, FXYD5, FRZB, ZNF544, DMAC2, FBXL5, NEK1, P2RY14, CSNK2A1, SIX3, CDK9, AKAP12, CD99, PLXND1, CALML4, FBXW7, H1-10, ARL17A, LARP1B, TCF7, RPF1, DHRS7, IGF2BP2, C2orf68, TMEM225, STK38, AMH, NFE2, BABAM2, BIN1, CCDC69, ZNF644, MELK, PRKD2, SERPINE2, PEMT, NSD3, GSPT2, KDSR, CD34, SV2C, ZNF100, BRWD3, RAB5A, XBP1, ADGRG1, PSMG2, CNOT10, TSHZ1, PLAGL2, C1RL, NSMCE1, LMBRD2, PARG, CD163L1, PPP1R11, B4GALT6, OSBPL10, NEXN, SH3GLB1, FERMT2, TVP23C-CDRT4, RIPOR1, FYN, KMT2A, SBF2, RHOXF2, IFITM3, GRIK5, SDK2, C14orf132, FGFR1, SLC25A40, ERG, KDM5B, DIP2B, ADGRE2, SLC25A36, NOA1, PTPN12, LIMD1, FXYD2, SRP9, SNAPC3, CYP46A1, SHANK3, ECM1, PDPK1, EIF1B, NPIPB3, CD9, COPS2

Column: 41375_2022_1726_MOESM2_ESM.xlsx-S7_transcript_down_in_resistant-Unnamed_1
Caption: PDX models were used which were derived from pediatric ALL patients (details in Table S**1**)  Supplemental Tables
Genes (189): RFX1, SHC1, METTL13, ATAD3B, H4C2, ALDH3A2, KIAA2013, HBEGF, KLF2, ACOT7, COLGALT1, DNAJC30, VIRMA, FCER1G, DCANP1, IQCN, DGKD, MRPL27, TAFA1, CDH1, PRKCE, COTL1, NARF, RHOB, MAP4K1, H2BC3, POLR2G, GYS1, SPINDOC, SCPEP1, PKIG, NCF1, GAB3, KLC2, PYDC1, EFHD2, WDR25, RPS6KA1, KCNAB2, DBI, TLE1, KCNN2, STAMBPL1, TPI1, H1-4, RABEP2, EXO1, LAMP5, FOS, ALOX5AP, DAPP1, PRMT1, EGR1, REC8, HSPA5, GDPD5, SLC7A3, VPS26C, RBM38, HSPA12B, MYLIP, WDFY4, TRAF7, CYTH4, NIBAN3, DNAAF5, DAPK3, E2F2, RCC2, PLK2, RGS1, ZNF350, LY9, RALGDS, ATP5MC1, TRABD, MGAT5, EIF4A3, TCTN1, KCNA5, SEC23A, SNRPG, GADD45B, AGTRAP, PYCARD, FAM43A, RAB26, DCAF4, NUDC, TFAP4, ARHGEF1, SPRING1, CLCN5, APEH, TCL1A, SERPINB8, SEPTIN9, ITGB2, JUN, TNFRSF13C, KCNN1, ACSL5, TMEM221, AAGAB, CCNL2, ART4, ZNF624, OSTF1, IFRD1, ITGAE, TLCD1, WDR54, VASP, WT1, PIK3C2B, GRIPAP1, NPL, ADAM19, SEL1L3, CHEK2, TNFAIP1, IER2, IRF8, HLA-DQA1, RPA2, CORO1A, CD48, CCDC116, KDM4C, PRDM15, CDK11A, DLST, JUNB, ZFP36, CDKN1A, FMNL1, DDIT4, MRPL41, PHF12, MKNK2, DDIT3, TEX14, MSRA, PDCD2L, RAB11FIP3, MIDN, APCDD1, ID1, HELQ, FARS2, H3-5, SLC27A4, SNX32, SPRYD3, H2BC21, DFFB, ATF3, HCK, ACLY, NDUFA13, CIAO2B, TMEM268, CDK16, LYVE1, KDM6B, TMSB4Y, SETBP1, ARHGAP45, HARS1, IMP3, CBX8, RTEL1, SLC12A7, TGDS, BICD2, CR1, GRAP2, TPP1, NXF1, COMMD5, GLYCTK, CDK11B, EMC9, ZCCHC14, MBP, MAD2L2, NR4A1, DDN, SLC44A2

Column: 41375_2022_1726_MOESM2_ESM.xlsx-S8_proteins_up_in_resistant-Unnamed_1
Caption: PDX models were used which were derived from pediatric ALL patients (details in Table S**1**)  Supplemental Tables
Genes (83): MRPL49, TBCA, CRIP1, GLUL, COPS2, DBNL, ITGB2, KGD4, FTL, SETD3, SCAMP1, MTMR14, CD34, SNX12, TMSB4X, PTPN6, LRRFIP1, CSRP1, MAPK8IP3, YWHAG, CPT1A, PLPBP, ADI1, TPM4, NHERF1, ALOX5, WASF1, CD47, ATP6V1E1, H1-0, TLN1, ZC3H13, NAMPT, FNBP1, LZTFL1, BCL2, GSN, PDXK, TST, PLAA, CD59, SNX27, PFDN2, RNASEH2C, FTH1, IMPDH1, ALDH2, CCDC86, EIF2S2, ACTN1, ZNF207, PSMA3, PSMB9, ALDH1A1, REL, PSMD9, PNKP, SBF1, PIK3R4, PPP4R3A, FSCN1, WAPL, SEC24D, PPP1R14B, DYNLL1, PRDX1, VARS1, GYG1, GBP1, ANXA6, GOLGA3, SCP2, TXLNA, CSTB, NDUFC2, ANXA4, PSMD2, NME4, DGLUCY, TARS1, CDKN1B, MSN, CTSB

Column: 41375_2022_1726_MOESM2_ESM.xlsx-S8_proteins_down_in_resistant-Unnamed_1
Caption: PDX models were used which were derived from pediatric ALL patients (details in Table S**1**)  Supplemental Tables
Genes (80): CTSD, ASAH1, KIF2C, SRPRB, KIF22, SMPD4, ACSL3, TPX2, A1BG, POLR2A, VASN, SKIC8, APOC3, HPX, GPLD1, RAG1, SNRNP200, LPCAT2, TF, POR, RBM28, EED, SLC25A5, HIRIP3, FADS2, LMAN2, BYSL, DHX37, IKZF1, U2AF1, DDX5, MSH6, RFC5, MMAB, LSS, ATAD2, GAK, PGLYRP2, HACL2, RPA3, RPN1, RPA2, TTR, RFC2, THOC6, FASN, CD79A, APOH, GRK2, FDPS, RPL14, PMPCB, SUZ12, ASPSCR1, TK1, ACTR5, AHSG, CISD2, ACAT2, SUN2, PPP4C, TAF15, RCC1, RPL9, LGALS9, TUBB, GC, MTREX, SUPT6H, TM9SF2, AQR, FDFT1, RIF1, ARMC1, TOP2B, EDC4, TM9SF3, DCP1A, NUP160, CYB5B

Column: 41375_2022_1726_MOESM2_ESM.xlsx-S12_MAGeCK_D7-Supplemental_Table_S10_MAGeCK_results_D7_screen; 41375_2022_1726_MOESM2_ESM.xlsx-S12_MAGeCK_D5-Supplemental_Table_S10_MAGeCK_results_D5_screen
Caption: PDX models were used which were derived from pediatric ALL patients (details in Table S**1**)  Supplemental Tables
Genes (231): DYSF, TXLNA, SETD3, F11R, ADGRG1, PDXK, RACK1, TBX21, SNRNP200, RPL12, PTPN12, POLR2L, DSTN, DYNLL1, SLC45A3, FGF16, MLXIP, SCN1B, STING1, PRDX1, ZC3H13, RNASEH2C, ATP9B, PSMB3, LIMD1, GSE1, PPP1R14B, APC, ANXA6, ITM2C, WAPL, RRM2, CCDC69, PLXND1, RCAN1, H1-10, PXDN, MPST, BCL9, ADARB1, IMPDH1, PFDN2, PGBD1, RASGEF1A, FXYD5, ITGB2, FERMT2, CD34, GYPC, SCP2, STK38, SEC24D, FTL, TPM4, BABAM2, CRIP1, SS18L2, YWHAG, FUT7, BLNK, AKAP12, PPP4R3A, SDK2, CDKN1B, ZNF467, XBP1, RAB5A, LZTFL1, AIG1, HEATR6, FTH1, CSRP1, SBF2, CPT1A, ZNF207, SNX12, TNFRSF1A, PDCD6IP, ADGRE2, TLN1, IGLL1, ECM1, RAP1GAP2, GPR160, MDK, SYNE2, MYLK, PSMA3, SELPLG, DUSP26, TST, DHRS7, BCL2, RBFOX2, PLAA, HHAT, SFXN5, TSNAX, PSMD9, DBNL, BICD1, NPRL2, NME4, ENG, TPO, GLUL, ZNF793, BIN1, N4BP1, CD96, SHANK3, PTGDR, GYG1, MSN, NSD3, GSN, NRP1, NDUFC2, SSBP2, IGF2BP2, EXD3, REL, EVI2B, PTPN6, NHERF1, TMSB4X, C1QTNF4, SORL1, FSCN1, SBF1, ADGRE5, FGFR1, TSPAN5, PLPP3, ANXA4, CDK7, SNX27, COPS2, MELK, RFX8, TBCA, CD59, PIK3R4, CSF3R, TCF7, ATP6V1E1, CTSB, CD99, ACCS, CNOT10, GPSM1, KDM5B, H1-0, PNKP, USP9X, DPEP1, PRKD2, ALDH1A1, CD9, RIPOR1, RGL4, SCAMP1, DDX59, COL5A1, LRRFIP1, CD163L1, ALDH2, KGD4, MSANTD3, CCDC86, ARV1, PARG, GOLGA3, KANK2, HSPE1, MAPK8IP3, ACTN1, PSMB9, PRSS36, PSMD2, RHOXF2, PCDH12, SMAD5, FBXW7, ALOX5, SPON2, ERG, BCL6B, SLC16A2, GPX4, B4GALT6, ATF6, MPO, CD47, TARS1, FYN, DGLUCY, RPS2, RPL37, PACSIN1, NEXN, ADI1, CSNK2A1, BTN3A3, MTMR14, BRWD3, SDC1, VARS1, EIF2S2, C9, GBP1, MME, WASF1, FRZB, MRPL49, RPLP0, RAN, CSTB, SLC25A36, BRIP1, CDK9, EFNA1, SIX3, FNBP1, KLHL12, NAMPT, KMT2A, FBXL5, CTHRC1, KLHL23, KCNE3
